Paper: PMC9024109
Gene lists read by software from the paper's tables and supplementary files (Rummagene). Names were converted to human gene symbols, whatever the organism studied; row order is not kept.

Column: Table1.xlsx-Gene_set_for_NMF-Gene_symbol
Caption: Click here for additional data file
Genes (230): ABL1 AKT2 APBB1 APBB2 APC ARID3A ATM AURKA BARD1 BAX BIN1 BRCA1 BRINP1 BRINP2 BRINP3 BTG2 BTG4 CAB39 CAB39L CALR CARM1 CASP2 CCNB1 CCND1 CDC123 CDC14A CDC14B CDC14C CDC25C CDK1 CDK2 CDK4 CDK5 CDK5R1 CDK6 CDK7 CDK9 CDKN1A CDKN1B CDKN1C CDKN2A CDKN2B CDKN2C CDKN2D CDKN3 CGREF1 CGRRF1 CHEK2 CNOT1 CNOT10 CNOT11 CNOT12 CNOT2 CNOT3 CNOT4 CNOT6 CNOT6L CNOT7 CNOT8 CNOT9 CRADD CRLF3 CXCL8 DAB2IP DDIAS DDIT3 DHCR24 DUSP1 E2F1 E2F4 E2F7 E2F8 E4F1 EIF2AK4 EIF4G2 EP300 ERN1 ERN2 EVI2B FAP FASTKD4 FGF10 FOXE3 FOXM1 FOXO4 FYRD1 FZD9 GADD45A GADD45GIP1 GAS1 GAS2 GAS2L1 GATA6 GML GPER1 GTSE1 HBP1 HEPACAM HMGA2 HMGN5 HRAS HSP90AB1 ID2 IFNG IFNW1 IL12A IL12B ILK ING4 INHA INHBA INSM1 IRF1 IRF6 JMY KAT2B KIF20B KMT2E LAMTOR1 LAMTOR2 LAMTOR3 LAMTOR4 LAMTOR5 MAGI2 MAP2K1 MAP2K6 MAP3K20 MAPK12 MCPH1 MDM2 MDM4 MED25 MIF MLF1 MLST8 MLXIPL MSH2 MTBP MTOR MUC1 MYBBP1A MYC MYOG NBN NEUROD1 NKX3-1 NOTCH1 NOTCH2 NUPR2 PCBP4 PCNA PHOX2B PIDD1 PKD1 PKD2 PLAGL1 PLK2 PLK3 PML PNPT1 POU4F1 PPM1A PPM1G PPP1R15A PPP1R9B PPP2R3B PPP2R5B PRKAA1 PRKAA2 PRKAB1 PRKAB2 PRKACA PRKAG1 PRKAG2 PRKAG3 PRMT1 PRNP PRR11 RASSF1 RB1 RBL2 RGCC RHEB RNF112 RPL23 RPL26 RPRM RPTOR RRAGA RRAGB RRAGC RRAGD RRP8 SDE2 SETMAR SFN SGSM3 SKIL SLC25A33 SLC38A9 SMAD3 SOX2 SOX4 STK11 STRADA STRADB TCF7L2 TFAP4 TFDP1 TFDP2 TGFB1 TGFB2 TGFBR1 THBS1 TP53 TP53INP1 TP73 TRIAP1 TSG101 UHMK1 UHRF2 VASH1 WDR6 WHAMM WNT10B ZBTB17 ZBTB49 ZFHX3 ZNF268 ZNF385A

Column: Table1.xlsx-44_Genes-Group1_vs_Group2_up-Gene_symbol; Table1.xlsx-Univariate_Cox_results-Unnamed_0; Table1.xlsx-Univariate_Cox_results-Unnamed_6
Caption: Click here for additional data file
Genes (44): ADH1B ANK2 AOC3 APOD AQP8 ASPN C1S C3 C7 CCL19 CFH CHRDL1 CLMP CNN1 COLEC12 DCN DES EFEMP1 EVI2B F13A1 FABP4 FBXO32 FNDC1 GPX3 GREM1 IGF1 LMOD1 MAB21L2 MAFB MFAP5 MGP MRC1 PLN PTGIS RGS2 SCG2 SFRP2 SLIT2 SPARCL1 SPOCK1 SRPX SYNPO2 TAGLN VIP
